Gene lists read by software from the paper's tables and supplementary files (Rummagene). Names were converted to human gene symbols, whatever the organism studied; row order is not kept.

Genes (65): PTCH2, USP19, USP30, USP3, PLAA, USP48, USP42, USP8, USP34, USP22, SRSF1, USP12, UBA52, CDK5R1, JAG1, USP37, USP32, SRPK1, CDC37L1, NEDD8, USP36, NOTCH1, SSH1, NCOA4, USP2, USP39, RPL35A, STK3, USP47, CLK1, UBE2V1, USP28, USP20, SRPK3, DYRK1A, USP33, UBE2V2, UBC, USP44, USP21, RABGEF1, UEVLD, USP9Y, USP11, USP9X, USP24, TSG101, USP40, USP51, USP7, USP25, CDK9, USP18, USP16, USP4, SRPK2, USP5, USP6, DAPK3, UBB, USP15, RPS27A, HSP90AB1, SRSF9, USP27X
Column: Table_5.XLSX-Table_S5-Unnamed_2
Caption: our T. gondii orthologs as enabled or disabled by phosphorylation of our identified sites (**Table S5**)  Interactions of human orthologous proteins affected by phosphorylation detected by Mechismo (http://mechismo.russelllab.org/). The interaction effects involved four categories: enabling, enablingWeak, disabling, and disablingWeak and Interaction Confidences involved three categories: High, Medium, and Low. T. gondii proteins and phosphorylation sites measured in our experiment were mapped to their human orthologs and Mechismo was used to predict whether these phosphorylations enable or disable interactions in the human network  Click here for additional data file

Genes (55): USP22, UEVLD, USP5, USP16, USP33, UBE2V1, RABGEF1, NOTCH1, USP47, USP40, USP18, STK3, PLAA, SRPK1, USP48, USP8, USP36, USP51, DYRK1A, USP6, USP9X, USP37, DAPK3, USP11, USP24, USP28, NEDD8, TSG101, USP34, USP44, SRPK2, USP15, CDK5R1, USP21, USP3, PTCH2, USP2, USP4, USP7, SRPK3, NCOA4, USP12, USP39, RPL35A, CDC37L1, USP25, USP9Y, USP32, CDK9, CLK1, USP27X, USP19, USP30, UBE2V2, USP42
Column: Table_5.XLSX-Table_S5-Unnamed_4

Paper: PMC6716450
